Gene lists read by software from the paper's tables and supplementary files (Rummagene). Names were converted to human gene symbols, whatever the organism studied; row order is not kept.

Genes (8): TTN SCN5A MYBPC3 LMNA RBM20 MYH7 FLNC TMEM43
Column: jcm-11-01519.nxml--Genes_Associated_with_SCD
Caption: the association between specific genetic polymorphisms and aberrancies with malignant VAs. As shown in **Table 4**  Genes associated with an increased risk of malignant arrhythmias and SCD in inherited cardiomyopathyTTNLMNAFLNCSCN5AMYH7MYBPC3PLN R14delRBM20TMEM43

Paper: PMC8955301
